Source: Rummagene, which extracts columns of genes from supplementary tables. Genes are given as human symbols even where the study used another organism, and not in the table's order.

Genes (17): ACACA, ANGPT4, BCL2, CCL18, CD163, CD68, CD86, EBF3, F3, FGF2, FOXO1, HMOX1, LEP, LOX, SIRT1, TEK, VEGFA
Column: 41598_2021_Article_3014.nxml--Gene
Caption: for 10 days increased the expression of three beige adipose tissue protein markers (UCP1, TMEM**2**)  Genes significantly regulated in SC WAT of the contralateral leg of obese research participantsEBF3TEKFOXO1ACACAF3FGF2SIRT1BCL2ANGPT4LEPHMOX1CCL18CD86VEGFALOXCD68CD163

Paper: PMC8655049
